Source: Rummagene, which extracts columns of genes from supplementary tables. Genes are given as human symbols even where the study used another organism, and not in the table's order.

Genes (13): CASP1, GADD45A, GAPDH, MDK, NPPA, NPPB, PDE2A, PPL, PTN, SERPINE2, SLC2A1, STRBP, THBS1
Column: Table1.docx-0-Name; Table3.docx-0-Name

Genes (228): ABHD12, ADGRV1, ANGPT2, ANKRD1, ANKRD23, ANO3, APP, AQP1, ASIC2, ASIC3, ATAT1, ATOH7, ATP1A2, ATP8A2, ATR, BACE1, BAD, BAG3, BAK1, BCL10, BDKRB1, BGLAP, BMP6, BNIP3, BTG2, CALB1, CAPN2, CASP1, CASP2, CASP5, CASP8, CASP8AP2, CAV3, CCNB1, CD40, CDH2, CHEK1, CHI3L1, CHRNA10, CHRNA9, CITED2, CLCN6, CNN2, CNTNAP2, COL11A1, COL1A1, COL6A1, CRADD, CSRP3, CTNNB1, CXCL10, CXCL12, CYBA, DAG1, DCANP1, DDR2, DMD, DRD2, EDN1, ENDOG, ERCC8, ETV1, F11R, FADD, FAS, FGF2, FOS, FOSB, FOXP2, FYN, GAB1, GADD45A, GAP43, GATA4, GCLC, GDF5, GOT1, GPI, GSN, HABP4, HDAC3, HPN, HTR2A, HTT, IGFBP2, IHH, IL13, IL1B, IRF1, ITGA2, ITGAM, ITGB3, JUN, JUND, JUP, KCNA1, KCNA5, KCNC1, KCNJ2, KCNK2, KCNK4, KCNQ1, KCNQ3, KIAA0319, KIAA0319L, KIT, KRT5, LARGE1, LHFPL5, LRP11, LTBR, MAG, MAP1B, MAP2K4, MAP3K1, MAP3K14, MAP3K2, MAPK14, MAPK3, MAPK8, MBD2, MDK, MEIS2, MKKS, MMP14, MMP2, MPO, MYC, MYD88, NEUROG1, NFKB1, NFKBIA, NPPA, NRXN1, NRXN2, NTRK1, P2RX3, P2RX7, P2RY1, PDE2A, PDZD7, PECAM1, PHF24, PIEZO1, PIEZO2, PIK3CA, PJVK, PKD1, PKD1L1, PKD1L2, PKD1L3, PKD2, PKD2L1, PKD2L2, PKDREJ, PLEC, POSTN, PPL, PRKCA, PSPH, PTCH1, PTGER4, PTK2, PTN, PTPN11, PTPRQ, RAF1, RCAN1, RELA, REST, RETN, RYR2, SCEL, SCN11A, SCN1A, SCN9A, SCX, SERPINE2, SHANK3, SLC1A3, SLC26A5, SLC2A1, SLC38A2, SLC8A1, SLC9A1, SLITRK6, SMPD2, SOST, SOX9, STAT1, STRA6, STRBP, STRC, SUN1, TACR1, TCAP, TEK, TGFB1, THBS1, TIFAB, TLR3, TLR4, TLR5, TLR7, TLR8, TMC1, TMC2, TMEM120A, TMEM150C, TMEM87A, TNC, TNF, TNFRSF10A, TNFRSF10B, TNFRSF11A, TNFRSF1A, TNFRSF8, TNFSF14, TRPA1, TRPV4, TTN, TUBA1A, TXNIP, UCN, USP53, WHRN, WNT11, XPC
Column: table2.xlsx-mechanicalstimulus-x

Paper: PMC13751492
